Paper: PMC9578366
Gene lists read by software from the paper's tables and supplementary files (Rummagene). Names were converted to human gene symbols, whatever the organism studied; row order is not kept.

Column: ao2c04589.nxml--gene_name
Caption: higher than the average and were considered to be the core targets (Figure 4B, **Table 3**)  Core Targets in the PPI NetworkEGFRTP53TNFJAK2NR3C1THCOMTDRD2
Genes (8): COMT, DRD2, EGFR, JAK2, NR3C1, TH, TNF, TP53
